Source: Rummagene, which extracts columns of genes from supplementary tables. Genes are given as human symbols even where the study used another organism, and not in the table's order.

Genes (10): ATF3, BHLHE40, DDIT3, EGFR, HMOX1, IL6, KLF4, MAP1LC3B, NFE2L2, TCEAL1
Column: ijms-25-04905.nxml-Table_1-Primer_Name

Paper: PMC11084729
